Source: Rummagene, which extracts columns of genes from supplementary tables. Genes are given as human symbols even where the study used another organism, and not in the table's order.

Genes (19): ACTA2 BSN CASS4 CLIC5 CLIP1 KAZN MAEA NOS3 NRP1 PLEC RAPH1 SCNN1D SEPTIN9 SPIRE2 TACC2 TBC1D21 TENM2 TNS1 TRIP6
Column: genes-12-00655.nxml--Gene_Symbol
Caption: The 10 cytoskeletal genes with the lowest p-values are provided in **Table 3**  Top 10 associations in the analyses of CTDs (N = 1431 cases) and all genes in the cytoskeleton gene-set and in the sub-set with rare, putatively damaging variants in > 2 cases 1 with a congenital heart defectTop 10 gene-associations in the full cystoskeletal gene-set (N = 726)CASS4CLIP1ACTA2KAZNMAEATBC1D21NRP1SPIRE2SEPT9CLIC5Top 10 gene-associations in the sub-set of cystoskeletal genes with damaging rare genotypes in ≥ 2 cases 1 (N = 50)TNS1SCNN1DRAPH1TENM2TACC2PLECTRIP6NOS3BSN

Paper: PMC8146932
